Gene lists read by software from the paper's tables and supplementary files (Rummagene). Names were converted to human gene symbols, whatever the organism studied; row order is not kept.

Genes (502): ABCG4, ABI2, ACAD10, ACAP3, ACTN1, ADAM19, ADAP1, ADAT1, ADD3, ADGRD1, ADGRL3, ADM, AFAP1, AGAP1, AGPAT3, AIFM2, AK1, AKAP19, AKR1B1, ALDOC, ALKAL1, ALKAL2, AMDHD1, ANKMY1, ANKRD46, AP3B2, APOL2, APOL3, ARHGAP22, ARHGAP35, ARSJ, ARVCF, ASPG, ATOSA, ATP6V0A4, ATP6V1H, AUTS2, B3GALT5, BAHCC1, BAIAP2, BAIAP2L1, BANP, BCAR1, BIK, BTBD17, BTRC, C11orf91, C1orf141, C20orf204, C5orf52, C9orf72, CA2, CACNA1A, CAD, CADM4, CAMK4, CARS2, CASR, CAV3, CAVIN1, CBR4, CCDC154, CCDC167, CCDC66, CCDC68, CCDC8, CCDC81, CCDC88B, CCNA1, CCNY, CD70, CDC42BPA, CDH13, CDH15, CDH4, CDK19, CDK5R2, CDKAL1, CDKN1A, CDKN2D, CDO1, CDPF1, CELF4, CEP85L, CFD, CGREF1, CHD5, CHDH, CHIA, CHRNA4, CHRNA7, CIAO3, CLVS1, CNKSR1, COL13A1, COL15A1, COL18A1, COL23A1, COL26A1, COL9A3, CRBN, CRHR1, CRIM1, CRISPLD2, CSNK1A1L, CUX2, CYB5R2, DAAM2, DCPS, DDA1, DDAH1, DFFA, DGKZ, DHCR24, DHX16, DIRAS1, DISP3, DLGAP2, DLX3, DMXL2, DNAAF2, DNAH1, DNAJB6, DPM3, DPP4, DPP7, DRC3, DSCAML1, DUS1L, DUT, DYNC1I1, EDC3, EDIL3, EEPD1, EIF2AK4, EIPR1, ENPP3, ENTREP2, EPAS1, EPB41, EPHB3, EPS8L2, ERICH1, ESPN, ESYT3, F2R, FABP6, FAM107B, FANCA, FARP1, FAS, FBXL16, FBXL2, FBXO31, FEZ2, FLII, FLNC, FRMD4A, FSD1, GABRA5, GALNT14, GAREM2, GARIN1B, GATA4, GDE1, GDPD1, GMDS, GNB2, GPD1, GPM6A, GPR137C, GRINA, GRK1, GSDME, GSN, GSPT1, HAMP, HDGFL3, HERPUD2, HHLA2, HIF1A, HINT3, HIPK2, HIPK4, HK3, HLA-C, HNRNPLL, HOXC11, HPDL, HS3ST1, HSPG2, HTT, IGDCC3, IGDCC4, IGSF21, IKZF2, IL13, IL17C, IL6, IMPG1, INCENP, IP6K2, IQANK1, IQCE, IQSEC1, IRF2BP1, ITGA9, ITSN1, JSRP1, KANK2, KANK4, KAT6A, KCNA2, KCNE1, KCNF1, KCNMA1, KIF3C, KIFC1, KLHDC2, KLK5, KRT7, LAMB3, LAT2, LAYN, LBX2, LGR6, LMNA, LOXL3, LPAR3, LRIT1, LRP1, LRP5, LRRFIP2, LRRK1, LTBP2, LTBP3, LY75, LYNX1, LZTS2, MAD1L1, MAN2A2, MAP3K6, MAP6D1, MARF1, MAST1, MATR3, MCPH1, MGARP, MGST1, MGST3, MICAL2, MIDN, MINAR1, MLLT10, MMD2, MND1, MOB3C, MPP7, MROH1, MRPL23, MTF2, MTNR1A, MUC1, MX2, MYH10, MYO15A, MYO1C, MYO1G, MYO5C, MYOF, MYPOP, NAGK, NAV2, NCF4, NCMAP, NCS1, NDNF, NEBL, NEIL3, NELFA, NHSL3, NLRP10, NMS, NOTCH1, NPAS3, NPTN, NR1H3, NR2E1, NRXN3, NT5DC3, NTN1, NTNG2, OBSCN, OCA2, OR52J3, OSBP2, OSBPL5, OTX1, OXER1, P2RY2, PALD1, PANX1, PAX3, PCDHB9, PDE1C, PDE2A, PDE4DIP, PDE6H, PDGFB, PDLIM4, PDXK, PDZD7, PEAR1, PGCKA1, PGGHG, PHETA1, PIEZO2, PIK3CD, PIPOX, PITX2, PLAAT5, PLB1, PLCB3, PLEKHA5, PLSCR3, PNMA2, PNPLA8, POMC, PRDM7, PRKCH, PRKN, PRR23A, PSAT1, PSMB2, PTPN22, PTPRD, PTPRM, PTPRN2, RAB3B, RAB5A, RAI1, RALGPS1, RBCK1, RBMS3, RBP3, REN, RFX2, RGL1, RGS7BP, RHBDF1, RHBDL1, RIN3, RING1, RIPOR2, RNLS, ROBO3, RPF2, RPS6KA1, RRP1, RTN3, RTN4RL1, SBF1, SBK3, SCFD1, SCG5, SCML4, SDK1, SDR42E1, SGK1, SGTA, SH2D4B, SH3BP4, SH3GL3, SHC4, SHF, SHISA6, SHISA9, SIX4, SLC13A2, SLC22A31, SLC25A13, SLC29A2, SLC35F4, SLC4A2, SLC6A6, SLC7A1, SLC9B1, SLCO2A1, SMAD2, SMAGP, SMC2, SMYD3, SNX2, SORCS2, SP6, SPART, SPICE1, SPIRE2, SPSB1, SPTBN1, SRGAP1, SRGAP3, ST3GAL3, STAB1, STC1, STK11, STK38L, STPG4, STUB1, STX1A, SUCLG1, SULT1C2, SUMO3, SYT9, TAL1, TANC1, TAPT1, TAS1R3, TAS2R8, TBC1D21, TBC1D8, TBCEL, TCP11, TEC, TENT4A, TESPA1, TF, TFCP2L1, TG, THBD, THOP1, TIMM10, TJP2, TLX1, TLX2, TMBIM6, TMC7, TMEM132D, TMEM14C, TMEM215, TMEM240, TMEM266, TMEM74B, TMTC1, TMX4, TNFRSF10C, TNNT3, TNP2, TNS3, TOLLIP, TPCN2, TRIM17, TRIM44, TRIM71, TRPM2, TSPAN14, TSPAN32, TTC12, TTLL10, TTYH3, TUBA3D, TUSC1, TXK, TXN, UBTD2, UNC5A, UNCX, URGCP-MRPS24, USP49, VAT1L, VKORC1, VRK1, WDR90, WFIKKN1, WNT10A, WNT7A, WNT9B, WSCD2, WT1, WWOX, XRCC4, XXYLT1, XYLT1, ZFP69, ZFYVE28, ZHX3, ZMIZ1, ZMYM6, ZNF232, ZNF316, ZNF324B, ZNF423, ZNF488, ZNF532, ZNF582, ZNF583, ZNF605, ZNF610, ZNF638, ZNF727, ZNF83, ZSCAN30
Column: 13148_2023_1600_MOESM1_ESM.xlsx-S2-Unnamed_3
Caption: Central region of Russia (Nizhny Novgorod, Vladimir, and Moscow regions, highlighted yellow in Fig. **1**)  Additional file 1. Supplementary Tables S1–S6

Genes (592): ABCG4, ABCG5, ABCG8, ABI2, ACAA1, ACAD10, ACAP3, ACTN1, ADAM19, ADAP1, ADAT1, ADD3, ADGRD1, ADGRL3, ADM, ADPGK, AFAP1, AGAP1, AGPAT3, AIFM2, AK1, AK8, AKAP19, AKR1B1, ALDOC, ALKAL1, ALKAL2, AMDHD1, ANKMY1, ANKRD46, AP3B2, APOL2, APOL3, ARHGAP22, ARHGAP35, ARSJ, ARVCF, ASPG, ATOSA, ATP6V0A4, ATP6V1H, AUTS2, B3GALT5, BAHCC1, BAIAP2, BAIAP2L1, BANP, BCAR1, BIK, BTBD17, BTRC, C11orf91, C17orf107, C1orf141, C1orf174, C20orf204, C21orf58, C5orf52, C9orf72, CA2, CACNA1A, CAD, CADM4, CAMK4, CARS2, CASR, CAV3, CAVIN1, CBR4, CCDC142, CCDC146, CCDC154, CCDC167, CCDC38, CCDC66, CCDC68, CCDC78, CCDC8, CCDC81, CCDC88B, CCNA1, CCNY, CD70, CDC42BPA, CDH13, CDH15, CDH4, CDK19, CDK5R2, CDKAL1, CDKN1A, CDKN2D, CDO1, CDPF1, CELF4, CENPK, CEP85L, CFD, CGREF1, CHD5, CHDH, CHIA, CHRNA4, CHRNA7, CHRNE, CIAO3, CLCF1, CLVS1, CNKSR1, COL13A1, COL15A1, COL18A1, COL23A1, COL26A1, COL9A3, CORO7-PAM16, CRBN, CRHR1, CRIM1, CRISPLD2, CSNK1A1L, CTNND1, CUX2, CYB5D1, CYB5R2, DAAM2, DCPS, DDA1, DDAH1, DFFA, DGAT2, DGKZ, DHCR24, DHX16, DIRAS1, DISP3, DLGAP2, DLX3, DMXL2, DNAAF2, DNAH1, DNAJB6, DNAJC7, DPM3, DPP4, DPP7, DRC3, DSCAML1, DUS1L, DUT, DYNC1I1, EDC3, EDIL3, EEPD1, EIF2AK4, EIF5B, EIPR1, EMX2, ENPP3, ENTREP2, EPAS1, EPB41, EPHB3, EPS8L2, ERICH1, ESPN, ESYT3, F2R, FABP6, FAM107B, FANCA, FARP1, FAS, FASTKD2, FBXL16, FBXL2, FBXO31, FEZ2, FGL2, FLII, FLNC, FOXA3, FRMD4A, FSD1, FSIP2, FXYD5, FXYD7, GABRA5, GALNT14, GAREM2, GARIN1B, GATA4, GDE1, GDF9, GDPD1, GEMIN4, GHRL, GMDS, GNB2, GPATCH3, GPD1, GPM6A, GPN2, GPR137C, GRINA, GRK1, GSDME, GSN, GSPT1, HAGHL, HAMP, HAUS6, HDGFL3, HERPUD2, HHLA2, HIF1A, HINT3, HIPK2, HIPK4, HK3, HLA-C, HNRNPH3, HNRNPLL, HOXA11, HOXC11, HPDL, HS3ST1, HSPG2, HTT, IGDCC3, IGDCC4, IGSF21, IKZF2, IL13, IL17C, IL6, IMPG1, INCENP, IP6K2, IQANK1, IQCE, IQSEC1, IRF2BP1, ITGA9, ITSN1, JSRP1, KANK2, KANK4, KARS1, KAT6A, KCNA2, KCNE1, KCNF1, KCNMA1, KIF3C, KIFC1, KLHDC2, KLK5, KRT7, LAMB3, LAT2, LAYN, LBX1, LBX2, LGR6, LMNA, LOXL3, LPAR3, LRIT1, LRP1, LRP5, LRRC45, LRRFIP2, LRRK1, LTBP2, LTBP3, LY75, LY75-CD302, LYNX1, LZTS2, MAD1L1, MAN2A2, MAP3K6, MAP6D1, MARF1, MAST1, MATR3, MCPH1, MDH1B, MED12L, MGARP, MGST1, MGST3, MICAL2, MIDN, MINAR1, MLLT10, MMD2, MND1, MOB3C, MPP7, MROH1, MRPL23, MTF2, MTNR1A, MUC1, MX2, MYD88, MYH10, MYO15A, MYO1C, MYO1G, MYO5C, MYOF, MYPOP, NAA38, NAGK, NAV2, NCF4, NCMAP, NCS1, NDNF, NEBL, NEIL3, NELFA, NHSL3, NKIRAS2, NLRP10, NMS, NOTCH1, NPAS3, NPM1, NPTN, NR1H3, NR2E1, NRXN3, NT5DC3, NTN1, NTNG2, OBSCN, OCA2, OR2C3, OR52J3, OSBP2, OSBPL5, OTOP2, OTX1, OXER1, P2RY13, P2RY2, PALD1, PAM16, PANX1, PASK, PAX3, PAX8, PBLD, PCDHA1, PCDHA10, PCDHA2, PCDHA3, PCDHA4, PCDHA5, PCDHA6, PCDHA7, PCDHA8, PCDHA9, PCDHB9, PCNT, PDE1C, PDE2A, PDE4DIP, PDE6H, PDGFB, PDLIM4, PDXK, PDZD7, PEAR1, PFKM, PGCKA1, PGGHG, PHETA1, PIEZO2, PIK3CD, PIPOX, PITX2, PLAAT5, PLB1, PLCB3, PLEKHA5, PLSCR3, PNMA2, PNMA8B, PNPLA8, POMC, POU2AF3, PPP1R7, PPWD1, PRDM7, PRKCH, PRKN, PRR23A, PSAT1, PSMB2, PTPN22, PTPRD, PTPRM, PTPRN2, RAB3B, RAB5A, RAI1, RALGPS1, RBCK1, RBMS3, RBP3, REN, RFX2, RGL1, RGS7BP, RHBDF1, RHBDL1, RIN3, RING1, RIPOR2, RNLS, ROBO3, RPF2, RPL13A, RPL26L1, RPS6KA1, RRP1, RTN3, RTN4RL1, SAA2-SAA4, SAA4, SBF1, SBF2, SBK3, SCFD1, SCG5, SCML4, SDK1, SDR42E1, SENP1, SGK1, SGTA, SH2D4B, SH3BP4, SH3GL3, SHC4, SHF, SHISA6, SHISA9, SIX4, SLC13A2, SLC22A31, SLC24A3, SLC25A13, SLC25A29, SLC29A2, SLC35F4, SLC4A2, SLC6A6, SLC7A1, SLC9B1, SLCO2A1, SMAD2, SMAGP, SMC2, SMYD3, SNX2, SORCS2, SP6, SPACA9, SPART, SPICE1, SPIRE2, SPSB1, SPTBN1, SRGAP1, SRGAP3, ST3GAL3, STAB1, STC1, STK11, STK38L, STPG4, STUB1, STX1A, SUCLG1, SULT1C2, SUMO3, SYMPK, SYT9, TAL1, TANC1, TAPT1, TAS1R3, TAS2R8, TBC1D21, TBC1D8, TBCEL, TCP11, TEC, TENT4A, TERF2IP, TESPA1, TF, TFCP2L1, TG, THBD, THOP1, TIGD7, TIMM10, TJP2, TLX1, TLX2, TMBIM6, TMC7, TMEM132D, TMEM14C, TMEM215, TMEM240, TMEM266, TMEM74B, TMTC1, TMX4, TNFRSF10C, TNNT3, TNP2, TNS3, TOLLIP, TOM1L2, TPCN2, TRIM17, TRIM44, TRIM71, TRPM2, TSPAN14, TSPAN32, TTC12, TTC31, TTLL10, TTYH3, TUBA3D, TUSC1, TXK, TXN, TXNDC16, TXNDC9, UBTD2, UNC5A, UNCX, UQCRQ, URGCP-MRPS24, USH1G, USP49, USP6, VAT1L, VKORC1, VRK1, WDR90, WFIKKN1, WNT10A, WNT7A, WNT9B, WSCD2, WT1, WWOX, XRCC4, XXYLT1, XYLT1, ZFP69, ZFYVE28, ZHX3, ZMIZ1, ZMYM6, ZNF232, ZNF316, ZNF324B, ZNF423, ZNF488, ZNF532, ZNF582, ZNF583, ZNF605, ZNF610, ZNF638, ZNF727, ZNF75A, ZNF83, ZSCAN30
Column: 13148_2023_1600_MOESM1_ESM.xlsx-S3-Supplementary_Table_S3_Top_region-specific_genes_which_correspond_to_Top-1000_region_specific_CpGs
Caption: Central region of Russia (Nizhny Novgorod, Vladimir, and Moscow regions, highlighted yellow in Fig. **1**)  Additional file 1. Supplementary Tables S1–S6

Genes (714): ABCC10, ABI3BP, ABLIM2, ABR, ABTB3, ACTN1, ACTN4, ADAMTS2, ADCY1, ADCY7, ADCY9, ADD1, ADGRG7, ADO, ADRA1B, ADRB3, ADSS2, AFAP1L2, AFG3L2, AGAP2, AGRN, AHRR, ALKBH3, AMER2, AMN, ANKRD11, ANKRD13B, ANKRD30B, ANKRD39, ANP32B, ANXA3, AP3B2, APBB2, APLP2, APOA5, APOB, ARFGAP3, ARHGAP42, ARPP21, ARRB2, ASAP3, ASCL2, ASIC1, ASPNAT, ASS1, ASTN1, ASTN2, ASZ1, ATCAY, ATG4C, ATL2, ATP1A2, ATP1A3, ATP6V1B1, ATP8B3, B3GALNT1, B4GALNT2, BACH1, BAG3, BAHCC1, BCAN, BCHE, BCL11A, BFSP2, BICC1, BICD2, BIN1, BMP7, BNIP3, BOLA1, BRD1, BSX, BTNL9, C14orf180, C2CD2, C5orf52, C6orf89, CACNB2, CADPS2, CAMK2A, CAMSAP3, CAMTA1, CARD14, CCDC177, CCDC8, CCDC80, CCDC85C, CCIN, CD44, CDAN1, CDC50B, CDH13, CDH20, CDH23, CDH4, CDKN2A, CDO1, CDX1, CENPH, CEP112, CERS3, CERS4, CFD, CHRND, CHST11, CIDEA, CKM, CLEC11A, CLK1, CLYBL, CNNM3, CNTFR, CNTLN, COCH, COL23A1, COL25A1, COL2A1, COL9A1, COL9A3, COLEC11, COQ8A, COX18, CP, CPLANE1, CPLX1, CREB3L1, CREB5, CREBBP, CRIP2, CRIPTO, CRISP2, CSNK1D, CSRNP1, CSRNP3, CTNNA2, CUZD1, CYP1A1, CYP2C18, CYP2E1, CYP2U1, DAPK1, DCHS2, DCLK2, DDAH1, DDR1, DDX43, DEAF1, DEK, DGKE, DIO3, DLL1, DLX3, DMAP1, DMTN, DNAH14, DNAJC10, DNAJC15, DOC2A, DOCK4, DPH5, DPP10, DPPA5, DPY19L1, DQX1, DSC3, DTNB, DTNBP1, DVL3, DYRK2, DZIP1L, EBF1, EBF4, EGF, EGR2, EIF2B3, ELFN1, ELFN2, EML2, EMP2, EPB41L1, EPRS1, EPS8, EPS8L1, ERC1, ESYT3, ETNK2, EVI5L, EVPL, EXD2, EXOC3L4, EXOSC2, F10, FAAP100, FAM110C, FAM162B, FAM163A, FAM228A, FAM24B, FBRSL1, FBXL14, FBXL16, FBXL5, FBXO17, FERMT2, FGF12, FHIP1A, FIGN, FKBP14, FLT1, FNDC1, FOSB, FOXI2, FRAT2, FRMD4A, FRMD8, FSCN1, FURIN, FYN, GAD2, GALNS, GALNT16, GALNT8, GALNT9, GAS7, GATA4, GCK, GCN1, GFPT2, GGNBP2, GK5, GLI4, GLIS1, GLTPD2, GNAL, GNG13, GNG7, GP1BA, GP5, GPR155, GPR25, GPX5, GPX6, GRB10, GRB2, GRIN1, GRM2, GRM4, GRM8, GRN, GSAP, GSDME, GSE1, GTF2IRD1, GTF3A, GUCY1A1, H1-0, H2AJ, HAAO, HACD1, HCN4, HEG1, HHIP, HLA-DQB2, HLA-G, HMGN2, HNRNPL, HROB, HSD3B7, HSPB8, HTT, ID3, IDUA, IFT38, IGF1R, IGF2BP2, IGFBP2, IGSF8, IL11, IMPA2, INF2, INTS13, INTS6, IRS1, ISOC2, ITGA11, ITGA2B, ITM2B, ITPKA, ITPR2, IZUMO1R, KANK2, KATNBL1, KAZALD1, KCNA1, KCNH2, KCNIP3, KCNJ8, KCNK10, KCNN3, KCTD10, KDM3A, KHDC4, KIF5C, KLHL35, KLHL36, KNCN, KNDC1, KREMEN1, KREMEN2, LAMA1, LAMC3, LAMP5, LDLRAP1, LEMD2, LEP, LHX6, LHX8, LIMA1, LIMCH1, LIMK2, LINC02210-CRHR1, LINGO3, LMAN1L, LMO7, LMX1B, LPAR5, LRP10, LRRC47, LTBP4, LTK, LYRM9, MACF1, MAD1L1, MAGI2, MAJIN, MAL, MAL2, MAPK8IP3, MARCHF2, MBP, MCF2L, MDFI, MED26, METTL1, MEX3B, MICAL3, MIS18BP1, MKRN2, MLLT3, MMEL1, MMP9, MOB1B, MOS, MPHOSPH6, MRM3, MRPL22, MSH4, MT1A, MT1M, MTA1, MTCL3, MTERF2, MTLN, MTMR7, MUC4, MYBPC2, MYF5, MYH14, MYL1, MYLK3, MYO1C, NALF1, NANOS3, NAT16, NCCRP1, NCOR2, NCS1, NDUFA13, NEBL, NEDD4, NEFL, NFKB1, NGF, NHLH2, NHLRC1, NKX2-4, NLRP14, NMNAT2, NOS1, NOS3, NOTCH4, NPAS3, NPHP4, NPLOC4, NPR1, NPY1R, NR2E1, NR2F6, NRDC, NRG2, NSD1, NTF3, NUP214, NUP58, NXT1, OAS3, OBSCN, OCA2, OLFM1, OPLAH, OSBPL2, OSCP1, OXCT1, P3H1, P3H2, PACS1, PAFAH1B1, PANK4, PAOX, PARD3, PARP11, PAX5, PC, PCDHA1, PCGF1, PDILT, PDS5B, PDZD8, PDZRN3, PELI2, PER3, PEX10, PEX5, PEX6, PGGHG, PHLDA2, PIGZ, PIK3CD, PINK1, PIWIL1, PKD2L2, PKLR, PKP1, PKP3, PLCH2, PLEKHG4, PLOD2, PLXNB2, PMEPA1, PNPLA1, PPARG, PPFIA3, PPFIBP2, PPIB, PPP1R13L, PPP1R1B, PPP1R3B, PPP1R3G, PPP1R9A, PPP2CB, PRDM14, PRDM9, PRDX2, PRKAR1B, PRKCI, PRKG1, PRKN, PRMT2, PRR15, PRR23A, PRR23C, PRR4, PRRC2A, PRRG4, PRRT4, PRSS16, PRSS22, PRSS33, PRSS56, PTCHD3, PTGDR, PTH2R, PTPN21, PTPN3, PTPRN2, PURB, PXDNL, RABGAP1L, RAN, RANBP9, RASA3, RASGRF2, RASIP1, RBFA, RBM24, RBM46, RBPMS2, REM1, RERE, RFPL2, RFTN1, RGS7, RIOK3, RIPPLY3, RNASEH2C, RNF180, RNGTT, RNPEPL1, RP1, RPLP1, RPS6KC1, RPTOR, RSAD2, RTP5, RUNX1, RXFP3, SACK1A, SACK1F, SACK1H, SACS, SAMD11, SAMTOR, SAP30BP, SAXO5, SBSPON, SCIN, SCN2A, SCN4A, SCUBE3, SDK1, SDR16C5, SEC31B, SEMA3B, SETD1B, SFTPC, SFXN5, SGMS2, SH3BP4, SH3GLB2, SH3TC1, SHANK1, SHANK2, SHISA3, SHISA7, SHROOM1, SLC16A12, SLC16A3, SLC17A7, SLC23A2, SLC24A4, SLC25A51, SLC34A1, SLC35D3, SLC44A1, SLC46A1, SLC49A4, SLC4A8, SLC51A, SLC6A1, SLC6A20, SLC6A4, SLC6A6, SLC8A2, SLC9A2, SLC9B1, SLCO2B1, SLIT1, SMAD2, SMARCB1, SMC4, SMG6, SMIM24, SMPD3, SNTA1, SNX29, SOBP, SOD3, SORL1, SOX15, SOX18, SP6, SPACA1, SPDYA, SPEF2, SPEG, SPICE1, SPIDR, SPO11, SRCIN1, SRRM1, SRRM3, SRSF6, SSC5D, ST14, STX18, SUSD6, SYCP1, SYNE4, SYNGAP1, SYT1, SYT2, SYT7, TAF1C, TAF4, TAF8, TATDN2, TBC1D1, TBC1D9, TBC1D9B, TBCC, TBXAS1, TCF7L2, TCTN1, TELO2, TENT5C, TEX14, TFDP1, TH, THBD, TIAM2, TLR5, TM4SF5, TMED1, TMEM131, TMEM158, TMEM200C, TMEM229A, TMEM232, TMEM240, TMEM243, TMEM263, TMEM50B, TMEM63A, TNIP2, TNK1, TNNI1, TNNI3, TOLLIP, TOR4A, TOX, TOX2, TP73, TRIB1, TRIM11, TRIM2, TRIM36, TRIP10, TRPC3, TTC6, TTYH3, TXNDC11, TXNL4A, UBALD1, UBAP2, UBE2E1, UBE2V2, UBE3C, UBE3D, UCHL3, UGT8, UNC119, UPF1, USP20, UVSSA, VAX1, VGLL3, VPS53, VSTM2L, WDR70, WFIKKN2, WIF1, WNT10A, WNT3, WNT7B, XKR6, YAP1, YBX2, YOD1, YPEL4, ZBTB16, ZBTB38, ZBTB44, ZBTB47, ZBTB7A, ZC3H10, ZC3H14, ZCCHC14, ZCCHC3, ZDHHC12, ZDHHC5, ZEB1, ZFHX3, ZFP28, ZMYM2, ZMYND8, ZNF112, ZNF16, ZNF281, ZNF311, ZNF324B, ZNF34, ZNF396, ZNF423, ZNF497, ZNF503, ZNF521, ZNF541, ZNF580, ZNF622, ZNF727, ZNF74, ZNF883, ZPBP2, ZSCAN2
Column: 13148_2023_1600_MOESM1_ESM.xlsx-S5-Unnamed_3
Caption: Central region of Russia (Nizhny Novgorod, Vladimir, and Moscow regions, highlighted yellow in Fig. **1**)  Additional file 1. Supplementary Tables S1–S6

Paper: PMC10699032
